Paper: PMC4163428
Source: Rummagene, which extracts columns of genes from supplementary tables. Genes are given as human symbols even where the study used another organism, and not in the table's order.

Column: 484926.f2.xls-Sheet1-Gene_Symbol; 484926.f1.txt--Gene_Symbol
Caption: These supplementary informations include the primary reference results of text mining, LWDH related genes in human and the comprehensive network of LWDH
Genes (96): SYNJ1, DNAJC11, APRT, EP300, KRTAP10-9, APOA5, MARCKS, ATF3, VEGFA, CDKN1A, BNIP3, ABCB1, H3C15, PIWIL1, CYP3A4, AKT1, DUS2, KRTAP10-11, KRTAP10-3, ALB, TYR, KRTAP10-12, ANXA1, H3C1, KCNH2, ABCC5, NRAS, ZNF443, KRTAP10-8, PPARG, INPP5F, HSPD1, ADRA1A, PLK1, ESR1, KRTAP12-2, NOS2, BCL2, KRTAP12-3, KRTAP10-1, CYP1A2, RAD23B, TRPA1, MMP3, ESRRA, KRTAP10-4, MET, NSMCE2, KRTAP12-4, MMP9, KRTAP10-2, KRTAP10-5, ABCC2, RNPS1, FUT3, KRTAP12-1, GDE1, WTAP, CASP3, RUSF1, MMP1, ERP29, STAT3, PTGS2, SND1, PPARGC1A, PRKCG, TNF, CASP1, KDR, CYP2D6, KRTAP10-10, BAX, CYP1A1, SYT1, TRAP1, PRKACA, HS2ST1, PHB1, NMT1, ANXA5, PPP6C, SYT2, BCL2L1, AKR1B1, NFKB1, SACS, FAS, ABCC3, PGR, KRTAP10-7, HIF1A, IRAK4, KRTAP10-6, XPO1, IL6

Column: 484926.f3.xls-Sheet1-node2
Genes (61): MARCKS, APRT, ESRRA, TRAP1, BCL2, AKR1B1, FAS, NRAS, APOA5, BAX, CDKN1A, PPARG, MET, SYT1, MMP9, ABCC2, PRKACA, H3C1, FUT3, ABCB1, BCL2L1, EP300, PHB1, ADRA1A, VEGFA, KDR, PPP6C, IL6, SND1, NOS2, BNIP3, PGR, MMP1, XPO1, ABCC3, ANXA1, TYR, ESR1, PTGS2, CASP3, PLK1, MMP3, ATF3, CASP1, CYP3A4, AKT1, ANXA5, RAD23B, CYP1A1, NMT1, STAT3, ALB, TNF, CYP2D6, HIF1A, PPARGC1A, NFKB1, PRKCG, CYP1A2, INPP5F, HSPD1

Column: BMRI2014-484926.nxml--Gene_symbol
Caption: criterion for validating the effectiveness of text mining methods for obtaining LWDH genes [38] (**Table 5**)  Diseases related to LWDH genes in OMIMALBAPOA5BAXBCL2KDRMETPGRPHB
Genes (8): APOA5, BAX, ALB, BCL2, KDR, PGR, MET, PHB1
